Paper: PMC13621471 (part 1 of 6)
Gene lists read by software from the paper's tables and supplementary files (Rummagene). Names were converted to human gene symbols, whatever the organism studied; row order is not kept.

Column: 12864_2026_13146_MOESM3_ESM.xlsx-mild_vs_control-Name
Genes (677): ABCG4, ABT1, ACBD4, ACER2, ACKR2, ACSL1, ACTR5, ADAM19, ADAM8, ADAMTS1, ADAMTS14, ADAMTS6, ADARB1, ADH5, AFG2A, AFG2B, AHR, AKAP3, AKAP5, AKAP7, AKR1E2, ALDOC, ALG5, AMIGO2, ANKRA2, ANKRD13D, AP1S3, APBB1IP, AREL1, ARHGAP22, ARHGAP25, ARHGEF19, ARHGEF3, ARL10, ARL11, ARL3, ARL4D, ARMC7, ARMCX3, ARRDC4, ARSB, ARVCF, ARX, ASB7, ATG2A, ATL2, ATP1B1, ATP6V0A2, AUH, B4GALT3, BATF2, BATF3, BBS2, BCKDK, BCL7A, BCR, BGN, BIN1, BLOC1S2, BPTF, BRI3BP, C1QL3, C1QTNF12, C1QTNF2, C3orf62, C4A, C5AR1, C6orf89, CA4, CABYR, CACTIN, CALHM6, CAMK1, CAMK2B, CAMK2G, CAMKK2, CAMSAP3, CAPN10, CARHSP1, CARMIL1, CASP8AP2, CASS4, CASTOR1, CATSPERT, CCDC107, CCDC12, CCDC134, CCDC138, CCDC14, CCDC191, CCDC24, CCDC40, CCDC43, CCDC66, CCL2, CCL8, CCM2L, CCN4, CCNG2, CCNJ, CD27, CD300LB, CD38, CD69, CD8A, CD96, CDC23, CDC25A, CDCA7L, CDKN2D, CDR2, CEBPD, CERS4, CFAP141, CFAP410, CFAP73, CGAS, CHMP4A, CHRM3, CHST15, CILK1, CIPC, CLEC14A, CLMP, CLNK, CMPK2, CMTM7, CNDP1, CNTNAP1, COMMD9, CORO6, CREB3L1, CRTAM, CUBN, CWF19L1, CXCL10, CXCL8, CXXC5, CYB561D1, CYP11A1, DBR1, DCBLD1, DCSTAMP, DDAH2, DDB2, DDIT3, DDIT4, DDX31, DDX52, DERL2, DHX32, DHX33, DIRAS3, DIS3, DIS3L, DISP1, DMGDH, DNAJC17, DNAL4, DOCK6, DOCK9, DOP1B, DPF3, DTX3L, DUSP8, DYRK2, DZIP1L, E2F6, EDDM3B, EDN1, EEF1AKMT3, EEIG1, EFCAB7, EFNA5, EGR1, EGR3, EIF2B4, ELAC1, ELMO3, ENDOD1, ENKD1, ENO2, ENTPD6, EPHX1, EPM2AIP1, ERRFI1, ESYT3, ETV7, EVA1B, FAH, FAM20A, FAM221A, FAM53C, FAM78A, FAR2, FARP2, FASLG, FASTKD3, FBXL20, FBXO9, FGD2, FGF10, FICD, FIGNL1, FIRRM, FKRP, FMO4, FN1, FOXJ1, FZD3, FZD5, FZD8, GABARAPL1, GADD45B, GAPDH, GARIN1A, GBGT1, GBP2, GCK, GFM2, GGA1, GHSR, GLCCI1, GLS, GP5, GPAM, GPBAR1, GPR157, GPR183, GPR35, GPR85, GSTO2, GTF3C4, H1-0, HAMP, HELLS, HELQ, HES4, HEXIM1, HIKESHI, HIRA, HKDC1, HLA-DOB, HMGCR, HMOX2, HR, HRH1, HS3ST3B1, HSPA12A, HSPA8, HVCN1, HYAL1, HYI, ICOS, ID1, IDH2, IER5L, IFNG, IFNLR1, IFT88, IKZF3, IL10, IL10RA, IL15, IL18, IL22RA2, IL23R, IL7R, ING5, INSIG1, INTS5, INTS7, INTU, IP6K2, IRAK3, IRF1, IRF4, ITGA1, ITIH3, ITIH4, ITPKC, ITPRIP, JMY, KBTBD8, KCNA3, KCNJ11, KCNJ2, KCNN3, KCTD17, KCTD6, KHK, KIAA1328, KIF3A, KLC4, KLHL17, KLHL20, KLHL24, KLHL29, LARGE1, LDHC, LFNG, LIN52, LIPE, LMNTD2, LPL, LRGUK, LRIF1, LRP12, LRRC25, LRRK2, LSM8, MADD, MAP3K9, MAPT, MARCKS, MAST4, MCM5, MCOLN2, MDK, ME1, MED18, MED9, METAP1, METTL25, MGLL, MINPP1, MIS12, MLLT11, MLYCD, MMS22L, MNDA, MOXD1, MPZL1, MSANTD2, MSRB2, MST1R, MT1A, MTAP, MTIF3, MTMR11, MTNAP1, MTSS2, MYCL, MYLK3, MYO19, NAAA, NAPB, NAV3, NCOA5, NDOR1, NDRG1, NEXMIF, NFKBID, NINJ1, NIP7, NKIRAS2, NLRP12, NLRP3, NOB1, NOC3L, NOL10, NR1D1, NR4A1, NRIP1, NRROS, NTN3, NUAK2, NUDT13, NUP54, NXPH4, NYNRIN, ODAD4, OPALIN, OSBPL3, OSGIN1, OTUD1, OTUD7B, P2RX7, P2RY11, P3H4, PACSIN2, PACSIN3, PAK1, PALB2, PANX1, PAPSS2, PARD3, PARP1, PARP11, PARP14, PARP9, PATJ, PCNX4, PDE2A, PDE4B, PDE7B, PDGFB, PDP1, PDPR, PER1, PHTF2, PIBF1, PIK3CB, PIK3IP1, PIK3R1, PITPNM3, PIWIL4, PLA2G2D, PLCD1, PLCD4, PLEKHF1, PLEKHH3, PLOD1, PLOD2, PLS1, PMEPA1, PMFBP1, PMS2, PNCK, POLD2, POLG2, POLH, POLR3F, PPARG, PPIF, PPP1R27, PPP1R3C, PPP1R3E, PRADC1, PREB, PREPL, PRF1, PRMT9, PRP4K, PRR19, PRRT3, PTAFR, PTER, PTGIS, PTPN4, PTPRB, PTPRCAP, PTRH2, PUS1, PXYLP1, PYM1, RAB3A, RAB4A, RAI14, RAPGEF5, RASGEF1A, RASL11A, RASSF1, RASSF2, RCOR3, RDH10, RDH16, REC8, REEP4, RELB, REXO4, RFX2, RGS18, RGS3, RGS4, RGS8, RGS9, RHBDL1, RIMKLB, RIN2, RIPK4, RNASEL, RNF122, RPF2, RPGRIP1L, RPS6KL1, RRAGD, RRS1, RSRP1, RUFY4, RUSC2, S1PR3, SAMHD1, SAP30BP, SAYSD1, SCD, SCMH1, SDS, SDSL, SEC31B, SELL, SEMA3B, SEPTIN8, SESN1, SETD6, SFMBT2, SH2B3, SH2D2A, SH2D4B, SH3BP5L, SH3YL1, SHISA9, SIAH2, SIRAL1, SKP2, SLC17A8, SLC18A1, SLC1A4, SLC22A14, SLC22A15, SLC22A3, SLC25A11, SLC25A27, SLC26A11, SLC2A4, SLC2A6, SLC35G1, SLC37A1, SLC43A2, SLC45A2, SLC4A9, SLC67A2, SLC6A6, SLC6A8, SLC6A9, SLC8B1, SLIT2, SLX4, SMAD9, SMIM1, SMYD5, SNX19, SOCS3, SORCS2, SOWAHB, SPATA1, SPATA20, SPHK1, SPON2, SPP1, SPRED3, SPRYD7, SPSB1, SSC5D, SSH3, ST3GAL1, STAC2, STAMBPL1, STARD4, STARD8, STAT2, STEAP4, STK35, STX18, SULT2A1, SUPT7L, SYBU, SYPL1, SYT12, SYT6, SYTL2, TASOR, TBC1D10A, TBCCD1, TBX21, TBX6, TBXA2R, TCP11L2, TDRP, TEAD1, TECPR1, TEDC2, TGM2, TIAM2, TIGAR, TIPIN, TIRAP, TK2, TLR2, TLR4, TMEM102, TMEM107, TMEM140, TMEM150C, TMEM185A, TMEM236, TMEM65, TMEM95, TMEM97, TNF, TNFAIP1, TNFRSF11A, TNFRSF9, TNFSF13B, TNFSF8, TNIP3, TOR2A, TP53INP2, TPPP, TRAF4, TRAPPC6B, TREH, TREML2, TRIM25, TRIM35, TRPM4, TSC22D4, TSKU, TSPAN17, TSPAN5, TTLL5, TTPAL, TUBGCP4, TUFT1, TULP3, TXNRD1, UBASH3B, UBD, UBE2L6, UBTD2, UBXN2B, USP2, USP22, USP49, UST, VASH1, VAV2, VCAN, VCL, VPS37D, VWA1, WARS1, WDR25, WDR54, WNT7B, WTIP, XCL1, YEATS4, YJU2, YPEL2, ZBED1, ZBTB24, ZBTB49, ZC3H12C, ZC3H6, ZC3H8, ZC3HAV1, ZDHHC19, ZDHHC23, ZDHHC8, ZFAND2A, ZFAT, ZFP36L2, ZFP69B, ZNF197, ZNF22, ZNF227, ZNF268, ZNF35, ZNF394, ZNF444, ZNF511, ZNF518A, ZNF526, ZNF623, ZNF649, ZNF658, ZNF667, ZNF683, ZNF684, ZNF772, ZNF879, ZNF891, ZNHIT6, ZSCAN12, ZSCAN2, ZZEF1

Column: 12864_2026_13146_MOESM3_ESM.xlsx-severe_vs_control-Name
Genes (1968): AAR2, ABCA1, ABCB5, ABCB9, ABCF3, ABCG4, ABHD1, ABHD18, ABHD3, ABT1, ABTB1, ABTB2, ACBD3, ACBD4, ACER2, ACKR2, ACSL1, ACTN2, ACTN4, ACTR1B, ACTR5, ACTRT3, ACVR1B, ADAM20, ADAM8, ADAMTS14, ADAMTS2, ADAMTS6, ADAMTS7, ADAMTSL4, ADAP2, ADARB1, ADGRE5, ADH5, ADO, ADPRH, ADRM1, AEN, AFAP1, AFG2A, AFG2B, AGAP3, AGBL5, AGPAT1, AGPAT4, AHR, AIFM2, AK4, AKAP5, AKAP7, AKNA, AKR1B1, AKR1E2, AKTIP, ALAS1, ALDH3A1, ALDH3A2, ALDH3B2, ALDH4A1, ALDOC, ALG12, ALG5, ALPK2, ALS2, AMOT, AMPD3, ANAPC4, ANKRA2, ANKRD13D, ANKRD22, ANKRD37, ANKRD46, ANKRD52, ANKRD66, ANKZF1, ANO9, ANPEP, ANTXR2, ANXA11, AOC2, AP1AR, AP1B1, AP1S1, AP5B1, AP5M1, AP5S1, APBA3, APBB1IP, APBB2, APCDD1, APH1B, APOE, APPL2, AREG, AREL1, ARG1, ARHGAP15, ARHGAP18, ARHGAP29, ARHGAP31, ARHGAP5, ARHGEF10L, ARHGEF19, ARID5B, ARL10, ARL11, ARL13B, ARL2BP, ARL3, ARL4A, ARL4D, ARL5B, ARL8B, ARMC5, ARMC7, ARMCX3, ARPC5, ARRB1, ARRDC2, ARRDC3, ARRDC4, ARSL, ARVCF, ARX, AS3MT, ASB1, ASB13, ASB7, ASB8, ASCC3, ASMTL, ASNS, ASPH, ATF7IP2, ATG101, ATG16L2, ATG2A, ATG2B, ATL2, ATP10D, ATP13A3, ATP1B1, ATP23, ATP2A2, ATP6V0A2, ATXN10, ATXN7L2, AUH, AUTS2, AXDND1, B3GALNT2, B3GNT3, B4GALT2, B4GALT3, B4GALT6, B4GALT7, BACE1, BAG1, BAIAP2, BANK1, BATF2, BATF3, BBS2, BCAR1, BCKDK, BCL2A1, BCL2L1, BCL2L14, BCL3, BCL6, BCL7A, BCR, BDH1, BEND3, BGN, BHLHE40, BHLHE41, BIN1, BLM, BLOC1S2, BLTP3B, BLVRA, BMAL2, BMP2K, BNIP3, BNIP3L, BORCS6, BPGM, BPTF, BRAP, BRAT1, BRCC3, BRI3BP, BRMS1, BRMS1L, BRPF3, BTBD7, C14orf119, C1QL3, C1QTNF12, C1RL, C1orf198, C2orf66, C3, C3orf62, C3orf70, C4A, C4BPA, C5AR1, C5orf22, C5orf34, C6orf89, C7orf25, CA4, CABYR, CACTIN, CAMK1, CAMK2B, CAMK2G, CAMKK2, CAPN10, CARHSP1, CARNMT1, CARNS1, CASP3, CASP6, CASP8, CASP8AP2, CASS4, CASTOR1, CATIP, CBLB, CBX1, CBX2, CBX6, CCDC107, CCDC112, CCDC12, CCDC137, CCDC138, CCDC14, CCDC191, CCDC43, CCDC87, CCDC88A, CCDC89, CCL2, CCL3L1, CCL4, CCL8, CCNB1IP1, CCNF, CCNG2, CCNJ, CCNL1, CCNY, CCR10, CD109, CD14, CD164, CD244, CD27, CD2AP, CD300C, CD300LB, CD38, CD68, CD80, CD82, CD99L2, CDA, CDADC1, CDC23, CDC25A, CDC42EP4, CDCA2, CDCA3, CDH1, CDH24, CDIP1, CDK2AP2, CDKN2D, CDKN3, CDR2, CEBPD, CELSR3, CEMIP2, CENATAC, CENPI, CEP43, CEP68, CEP76, CEP83, CEP89, CERS4, CFAP141, CFAP161, CFAP410, CFAP45, CFAP73, CFAP74, CFLAR, CGAS, CHAF1A, CHCHD6, CHMP4A, CHRM4, CHRNA3, CHRNB1, CHST11, CHST15, CILK1, CIMIP4, CIPC, CISH, CKAP2L, CKB, CKM, CLASP1, CLCC1, CLCN7, CLDN23, CLEC14A, CLEC5A, CLK2, CLK3, CLNS1A, CLOCK, CLPP, CLPTM1L, CLU, CMC1, CMIP, CMKLR1, CMPK1, CMPK2, CMSS1, CMTM8, CNDP1, CNIH3, CNP, CNRIP1, CNTFR, CNTNAP1, CNTROB, COL18A1, COL5A1, COMMD1, COMMD9, COPS8, CORO1C, CORO2A, COX10, COX6A2, COXFA4L3, CPD, CPEB2, CPM, CPOX, CPSF4, CPSF6, CRACR2A, CREB1, CREB5, CRISPLD2, CRLF1, CRLF3, CRYAB, CRYBG2, CRYGS, CSF2, CSF2RB, CSF3, CSGALNACT2, CSRNP1, CSRP2, CST3, CSTB, CSTF1, CSTF2T, CTCFL, CTRC, CTSB, CTSF, CTTN, CWF19L1, CXCL14, CXCL2, CXCL8, CXCR4, CXXC5, CYB561A3, CYB561D1, CYCS, CYP11A1, CYP27B1, CYP2U1, CYP51A1, CYRIA, CYTH4, CYTIP, DAGLB, DCBLD1, DCBLD2, DCLRE1B, DCP2, DCUN1D3, DDB2, DDI2, DDIT3, DDIT4, DDX28, DDX31, DDX52, DDX60, DENND2B, DENND2D, DENND5A, DERL2, DGKZ, DHCR24, DHRS13, DHRS3, DHX30, DHX32, DHX33, DHX35, DHX57, DHX58, DIDO1, DIP2C, DIRAS3, DIS3, DIS3L, DISP1, DLG5, DLGAP4, DLGAP5, DMGDH, DMTF1, DNAAF10, DNAH17, DNAI3, DNAJB1, DNAJB9, DNAJC17, DNAL4, DNMT3B, DOCK6, DOCK7, DOCK9, DOLPP1, DOP1B, DPP4, DRG1, DTX1, DTX3L, DUS4L, DUSP14, DUSP2, DUSP4, DUSP5, DYRK2, DZIP1L, E2F2, E2F6, EBI3, ECE1, ECI2, ECM1, EDEM1, EDN1, EDNRB, EEF1A2, EEF1AKMT3, EEF1AKMT4, EEF2K, EEFSEC, EFCAB7, EFCAB8, EFHB, EFNB1, EFR3A, EGFL8, EGLN3, EGR2, EGR3, EHHADH, EIF1AD, EIF1AX, EIF2B2, EIF2B4, EIF4E, EIF4EBP1, EIF4G3, ELAC1, ELL2, ELMO3, ELOF1, ELP6, EMC9, EMSY, ENDOD1, ENDOV, ENG, ENGASE, ENKD1, ENO2, ENTPD6, ENTREP3, EPB41L3, EPB41L5, EPC2, EPHA10, EPM2AIP1, EPN2, EPRS1, ERCC6, EREG, ERF, ERG28, ERI1, ERO1A, ERO1B, ERRFI1, ESYT3, ETS2, ETV7, EVA1B, EVI2B, EXD2, EXO5, EXOC5, EXOSC1, EXOSC2, EXOSC3, EXTL2, EXTL3, EZH1, EZH2, F13A1, F2RL2, F3, FABP3, FABP4, FABP5, FADS3, FAH, FAM133B, FAM13A, FAM13B, FAM162A, FAM168B, FAM171B, FAM199X, FAM221A, FAM222A, FAM227B, FAM234B, FAM53C, FAM78A, FAM89A, FAN1, FANCB, FARP2, FASTKD2, FASTKD3, FBXL18, FBXL20, FBXO39, FBXO46, FBXO9, FCAR, FCHSD2, FDFT1, FDXACB1, FEM1A, FEN1, FFAR2, FGD1, FGFR1, FHL1, FICD, FIGNL1, FIRRM, FKBP8, FKRP, FLVCR1, FNBP1L, FNBP4, FOS, FOSL1, FOXJ1, FOXN2, FOXRED1, FOXS1, FRA10AC1, FRMD6, FRMPD4, FRRS1, FRY, FTO, FUNDC2, FUOM, FUT8, FYRD1, FZD3, FZD7, FZD8, G0S2, GADD45B, GALC, GALNT3, GAPDH, GAR1, GARIN1A, GAS2L1, GBE1, GBGT1, GBP2, GBX1, GCA, GCK, GCLC, GCNT1, GDAP2, GDPD5, GEMIN7, GET1, GFI1, GFM2, GFPT2, GGA1, GGCX, GIN1, GINS3, GK5, GLI4, GLS, GLUL, GMEB2, GNA11, GNA13, GNAI1, GNAS, GNRH1, GOLGA4, GOLPH3L, GORAB, GP9, GPAM, GPAT3, GPATCH2, GPATCH4, GPBAR1, GPC1, GPD1, GPI, GPR137, GPR137C, GPR157, GPR160, GPR18, GPR183, GPR35, GPR68, GPR82, GRB10, GRK5, GRK6, GSN, GSTO2, GTF3C4, GTF3C6, GTPBP8, GUF1, GXYLT1, GXYLT2, GYS1, H1-0, H1-3, H1-4, H2AC20, H2AC25, H2BC11, HACD2, HAMP, HARS1, HAUS7, HAVCR2, HBB, HBEGF, HCCS, HELLS, HELQ, HERC5, HERC6, HEY2, HGF, HGH1, HHIP, HIGD1A, HIKESHI, HINT3, HIP1, HIP1R, HIRA, HIVEP1, HK1, HK2, HLCS, HLX, HMGB2, HMGCR, HMOX2, HORMAD1, HPCAL1, HPF1, HPRT1, HR, HRH1, HRH4, HS3ST1, HS3ST3B1, HS6ST1, HSBP1L1, HSPA12A, HSPA14, HSPA5, HSPA6, HSPA8, HSPH1, HTR7, HTT, HVCN1, HYAL1, HYI, IARS2, IBA57, ICAM5, ID2, IDH2, IDO1, IER5L, IFI44, IFIT1, IFIT2, IFNL1, IFNLR1, IFT20, IFT46, IFT54, IFT57, IFT88, IGFBP7, IGSF3, IL10, IL10RA, IL13RA1, IL15, IL18, IL1R2, IL1RAP, IL22RA2, IL6, IL7, IL7R, ILDR1, ING2, ING5, INPP1, INPP5F, INSIG1, INSIG2, INTS13, INTS3, INTS5, INTS7, INTS9, INTU, IP6K2, IPMK, IPO13, IQCB1, IQGAP2, IRAK2, IRF2BP1, IRF7, IRF9, IRS2, ISG20, ISLR2, ISYNA1, ITGB1, ITGB1BP1, ITGB8, ITIH3, ITIH4, ITIH5, ITPK1, ITPKC, ITPRIP, ITSN1, JADE2, JMJD4, JMY, JOSD1, JRK, KANSL2, KAT2A, KATNAL1, KBTBD8, KCNA3, KCNH4, KCNJ14, KCNJ15, KCNJ2, KCNK6, KCNN3, KCNQ3, KCTD11, KCTD17, KCTD6, KCTD9, KDM4C, KDM5B, KDM5D, KDM6B, KHK, KIAA0513, KIAA0930, KIAA1328, KIAA1549, KIAA1614, KIF12, KIF1C, KIF21B, KIFC2, KIRREL1, KLF10, KLF6, KLF8, KLHL20, KLHL24, KLHL28, KLHL29, KLHL32, KLHL33, KLK1, KLK14, KMO, KMT2C, KNOP1, KRR1, L3MBTL3, LAMB1, LARGE1, LAT2, LAX1, LCP2, LDHA, LDHC, LDLR, LEF1, LFNG, LGALS3, LGR4, LIF, LIN52, LINS1, LIPE, LMNTD2, LMO2, LMTK2, LONP1, LONRF1, LPAR2, LPGAT1, LPIN1, LPL, LRGUK, LRIF1, LRP12, LRPAP1, LRRC25, LRRC8C, LRRTM2, LSM2, LSM8, LTB4R, LXN, LY75, LYN, LYSMD3, LZTS2, LZTS3, MACF1, MADD, MAEA, MAF, MAFF, MALT1, MAMLD1, MAN1A2, MANF, MAP2K1, MAP3K11, MAP3K15, MAP3K5, MAP3K9, MAP4K5, MAP7D2, MAPK14, MAPK1IP1L, MAPK7, MAPK8IP3, MAPK9, MAPRE1, MAPT, MARCKS, MARCKSL1, MASP2, MAST3, MAST4, MAT1A, MBNL2, MBNL3, MBOAT1, MBP, MCF2L, MCM10, MCM3, MCOLN2, MCOLN3, MDK, ME1, MEAK7, MED12L, MED18, MED20, MED31, MED9, MEF2A, MEF2D, MEGF9, MESP2, MET, METAP1, METTL13, METTL25, MEX3C, MFF, MFN2, MGAT3, MGLL, MICAL2, MIDEAS, MIER2, MIF, MIIP, MINDY1, MINPP1, MIS12, MLH3, MLYCD, MMD, MMP3, MMS19, MMS22L, MNDA, MOB3B, MOCS1, MON1A, MON2, MORC2, MOSPD2, MPHOSPH10, MPHOSPH9, MPI, MPND, MPZL1, MRC2, MROH6, MRPL15, MRPL22, MRPL28, MRPL46, MRPL58, MRPS12, MRPS27, MRPS30, MSANTD2, MSH2, MSMO1, MT1A, MT3, MTCL1, MTCL2, MTCP1, MTERF1, MTHFD2L, MTIF3, MTMR10, MTMR12, MTNAP1, MTO1, MTRF1, MTSS2, MVB12B, MX1, MXD4, MYBL1, MYBL2, MYC, MYH3, MYL3, MYLIP, MYLK3, MYO18B, MYO19, MYO9A, MYSM1, NAA10, NAB2, NABP1, NAGS, NALF2, NANS, NAPB, NASP, NAV3, NBEAL2, NCDN, NCEH1, NCF1, NCF2, NCKAP1, NCKAP5L, NCOA5, NDNF, NDOR1, NDRG1, NEBL, NEIL2, NETO2, NF2, NFATC3, NFKB1, NFKBIA, NFKBID, NFKBIE, NFYA, NFYC, NGLY1, NHEJ1, NHERF1, NHSL3, NID1, NINJ1, NIP7, NIPAL3, NKG7, NKIRAS1, NKIRAS2, NLK, NLRP12, NLRP3, NMT2, NOAZFP, NOB1, NOC3L, NOL10, NOL6, NOL9, NOLC1, NOP53, NOS1AP, NPLOC4, NR1D1, NR3C1, NR4A1, NR4A3, NRAP, NRBP1, NRCAM, NRIP1, NRIP3, NRP1, NRROS, NSD2, NSFL1C, NSUN5, NT5DC2, NTN1, NTN4, NUCKS1, NUDT13, NUDT19, NUFIP1, NUP54, NUPR1, NXPE3, NYAP2, NYNRIN, OAS1, OAS2, ODF2L, ONECUT2, OPALIN, OR51G1, OR51G2, ORC2, ORMDL3, OSBPL10, OSBPL3, OSBPL5, OSBPL7, OSGIN1, OSM, OTUB2, OTUD3, OVOL1, OXR1, OXSM, P2RX1, P2RX7, P2RY11, P3H1, P3H4, P4HA1, P4HB, PABPC1L, PACC1, PACSIN2, PACSIN3, PADI2, PAK4, PALB2, PALM2AKAP2, PAMR1, PANK3, PAPSS1, PAPSS2, PARD3, PARD6A, PARP1, PARP11, PARP14, PARP16, PARP9, PARS2, PASK, PATJ, PCDH7, PCGF6, PCNX4, PCSK7, PCYT2, PDCD6, PDE12, PDE2A, PDE4B, PDE7A, PDGFB, PDIA5, PDK1, PDP2, PDPR, PDXP, PDZD9, PEAK1, PECAM1, PEG3, PELI1, PELP1, PER1, PFKFB4, PFKP, PGAM1, PGAP4, PGAP6, PGCKA1, PGK1, PGM1, PGM3, PGP, PGRMC1, PHACTR1, PHF13, PHKG2, PHLDB1, PHLDB2, PIAS2, PIGG, PIGW, PIK3CB, PIK3CG, PIK3R1, PINX1, PIP5K1C, PITPNM3, PJA1, PKD1, PKIB, PKNOX1, PKP2, PLA2G2D, PLA2G4E, PLA2G6, PLAGL1, PLAUR, PLCD1, PLCD3, PLCD4, PLD3, PLEKHA5, PLEKHA6, PLEKHF1, PLEKHH1, PLEKHH3, PLK2, PLOD1, PLOD2, PLPBP, PLTP, PLVAP, PLXNA2, PLXNB1, PLXNC1, PMAIP1, PMFBP1, PMS2, PNCK, PNKD, PNKP, PNRC1, POGK, POLD2, POLG2, POLH, POLI, POLR1G, POLR1H, POLR3F, POLR3K, POLRMT, PON1, PON3, POP1, POR, PORCN, PPAN, PPARA, PPARG, PPFIBP2, PPIP5K2, PPM1G, PPM1K, PPM1L, PPME1, PPP1R12B, PPP1R13L, PPP1R27, PPP1R3B, PPP1R3C, PPP1R3E, PPP1R8, PPP1R9B, PPP2R2C, PPP2R3A, PPRC1, PRADC1, PRCC, PRDX6, PREB, PREPL, PRKCA, PRKD2, PRMT3, PRMT6, PRMT9, PRP4K, PRR19, PRR3, PRRT3, PRTFDC1, PSMD5, PTAFR, PTER, PTGES3L, PTGIS, PTGS2, PTP4A1, PTPA, PTPRB, PTPRJ, PTRH2, PUS1, PXYLP1, PYM1, QTGAL, RAB20, RAB39A, RAB3A, RAB3D, RAB40C, RAB43, RAB9A, RABEP2, RAD17, RAF1, RAI14, RALA, RANBP1, RAP1GAP, RAPGEF2, RAPGEF5, RARG, RASGRP3, RASSF1, RASSF2, RASSF5, RBBP6, RBBP7, RBFA, RBM38, RBMX2, RBPJ, RCC2, RCOR3, RCSD1, RDH10, REC8, REEP1, REEP4, REEP5, RELB, REST, RETN, REV3L, REXO4, RFC5, RFTN1, RFX2, RGMB, RGS1, RGS10, RGS18, RGS19, RGS3, RGS4, RGS8, RHBDD2, RHOB, RHOBTB1, RHOF, RHPN2, RICTOR, RIGI, RILPL1, RIMKLB, RIN2, RIN3, RIOX1, RIPK1, RIPK3, RIPK4, RIPOR2, RLIM, RMI1, RMI2, RMND5A, RMP24, RMP64, RNASEL, RNF122, RNF123, RNF145, RNF157, RNF187, RNF19B, RNF34, RP2, RPA1, RPF2, RPGRIP1L, RPH3AL, RPL10, RPRD1B, RPS6KL1, RPUSD3, RRAD, RRAGD, RRP8, RRS1, RSAD2, RSBN1, RSPH9, RSRP1, RTKN, RTN4IP1, RUFY2, RUFY4, RUNX1, RUSC2, RUVBL2, RWDD3, RYBP, S100A4, S100A8, S1PR1, S1PR2, SAMSN1, SANBR, SAP30, SAP30BP, SAP30L, SAPCD2, SAT2, SAYSD1, SBDS, SBF2, SCAF11, SCAMP1, SCAMP4, SCARA3, SCD, SCFD2, SCMH1, SCO1, SCRG1, SCRN2, SDC1, SEC11A, SEC31B, SECISBP2L, SELENOO, SELL, SEMA3F, SEMA4C, SEMA4D, SEMA6A, SEMA6C, SEPTIN12, SERAC1, SERPINB10, SERPINB11, SERPINB2, SERPINB6, SERPINB7, SERPINB8, SERPINE1, SERTAD2, SESN1, SESN3, SETD4, SETD6, SETX, SFMBT2, SFTPC, SFXN5, SGMS2, SH2B3, SH3BP5L, SH3GL3, SH3PXD2A, SH3PXD2B, SH3YL1, SHD, SIAH2, SIDT2, SIMC1, SINHCAF, SIPA1L2, SIRAL1, SIRT1, SKA3, SKIL, SKP2, SLAMF6, SLAMF7, SLAMF8, SLC11A2, SLC12A2, SLC12A5, SLC16A14, SLC16A3, SLC18A1, SLC1A4, SLC20A1, SLC22A14, SLC22A15, SLC22A3, SLC25A1, SLC25A14, SLC25A19, SLC25A26, SLC25A27, SLC25A28, SLC25A29, SLC25A31, SLC25A33, SLC25A35, SLC26A11, SLC27A4, SLC28A1, SLC29A1, SLC2A4, SLC2A5, SLC2A6, SLC2A7, SLC2A8, SLC30A1, SLC30A4, SLC30A9, SLC35A3, SLC35C1, SLC35D4, SLC35E3, SLC35F5, SLC35F6, SLC35G1, SLC37A1, SLC38A12, SLC38A8, SLC39A10, SLC39A12, SLC39A13, SLC39A8, SLC40A1, SLC41A3, SLC43A2, SLC4A11, SLC4A9, SLC5A10, SLC5A3, SLC5A6, SLC60A2, SLC66A2, SLC67A2, SLC68A1, SLC6A6, SLC6A8, SLC7A11, SLC8B1, SLC9A1, SLC9A5, SLC9B2, SLX4, SMAD2, SMAD3, SMAD7, SMAD9, SMCHD1, SMIM1, SMOX, SMU1, SMURF1, SNAI3, SNAP47, SNAPC1, SNTB1, SNTB2, SNX11, SNX14, SNX19, SNX2, SNX20, SNX21, SNX25, SNX4, SNX8, SOCS3, SOCS5, SORBS1, SOWAHB, SPAG1, SPAG9, SPATA1, SPATA20, SPHK1, SPIDR, SPON2, SPP1, SPRTN, SPRYD7, SPSB1, SPTBN2, SPTBN5, SRGAP1, SRP19, SRPK2, SS18L2, SSBP2, SSC5D, SSH1, SSH3, ST3GAL1, ST3GAL2, ST3GAL6, STAC2, STAMBPL1, STARD4, STARD7, STARD8, STAT2, STAU1, STEAP3, STEAP4, STIL, STIP1, STK11, STK17A, STK35, STK38L, STX18, STX7, SUB1, SUCLA2, SULT2A1, SUPT20H, SUPT7L, SYAP1, SYBU, SYCP2, SYDE2, SYNC, SYNCRIP, SYPL1, SYT12, SYT6, SYTL2, SYTL5, TACC2, TADA2A, TAF1C, TAF4B, TAL1, TARBP1, TASL, TASOR, TAX1BP3, TBC1D10A, TBC1D17, TBC1D22B, TBCCD1, TBL2, TBR1, TCF12, TCF20, TCF7L2, TCN1, TCN2, TDG, TEAD1, TEC, TECPR1, TEF, TEK, TELO2, TENT5C, TEPSIN, TESMIN, TET3, TEX14, TEX2, TFEB, TFIP11, TGDS, TGFA, TGFBR1, TGFBRAP1, TGM1, TGM2, THAP9, THBD, THEMIS2, THOP1, THRA, THUMPD1, THUMPD2, TIA1, TIAM2, TICRR, TIGAR, TIGD7, TIMM22, TIMM8A, TIPARP, TIPIN, TIRAP, TK2, TKTL2, TLE4, TLL2, TLNRD1, TLR1, TLR2, TLR4, TLR6, TMC7, TMED4, TMED7, TMEM106A, TMEM106B, TMEM107, TMEM134, TMEM139, TMEM140, TMEM150C, TMEM154, TMEM161B, TMEM164, TMEM175, TMEM185A, TMEM185B, TMEM203, TMEM236, TMEM245, TMEM248, TMEM263, TMEM38B, TMEM41B, TMEM52, TMEM52B, TMEM65, TMEM67, TMEM69, TMEM86A, TMEM95, TMEM97, TMPO, TMPPE, TMT1A, TMTC4, TNF, TNFAIP1, TNFAIP2, TNFRSF11A, TNFRSF21, TNFSF13B, TNFSF9, TNIP3, TNK2, TNRC6C, TNS1, TNS3, TOE1, TOLLIP, TOP2B, TOPAZ1, TOR2A, TPD52L1, TPI1, TPM4, TPRKB, TRAF3IP3, TRAF5, TRAF7, TRANK1, TRAPPC6B, TREH, TRH, TRIM25, TRIM35, TRIM36, TRIM37, TRIM38, TRIM47, TRIM65, TRIM72, TRIOBP, TRMO, TRMT44, TRMT6, TRMU, TRPC1, TRPM2, TRPM4, TRUB2, TSC22D3, TSC22D4, TSKU, TSLIG3C, TSPAN12, TSPAN17, TSPAN32, TSPAN4, TSR1, TTC12, TTC38, TTC7A, TTLL4, TTLL5, TTPAL, TTYH2, TUBGCP4, TXLNA, TXNL4A, TXNL4B, TXNRD1, TXNRD2, TXNRD3, UAP1L1, UBA6, UBA7, UBALD1, UBASH3B, UBB, UBC, UBE2L6, UBE2W, UBIAD1, UBTD1, UBTD2, UBXN2B, UNC5A, UNC5B, UNC93A, UNG, UPP1, UQCC1, URB2, USE1, USF1, USP22, USP27X, USP37, USP49, UST, UTP15, UTP6, VANGL1, VASH1, VASH2, VCAN, VCP, VDAC1, VDAC3, VDR, VGLL4, VIM, VPS37B, VPS37C, VPS37D, VPS4B, VPS53, VSIR, VWA1, WDCP, WDFY3, WDR25, WDR44, WDR54, WDR55, WDR77, WDR81, WDR90, WDR91, WFS1, WHR1, WHRN, WNK2, WNT7B, WSB1, WTIP, WWC2, WWTR1, XBP1, XIAP, XRCC1, XRCC2, XXYLT1, YEATS4, YJU2, YKT6, YTHDC1, YWHAH, ZAP70, ZBED1, ZBED2, ZBED4, ZBP1, ZBTB1, ZBTB24, ZBTB25, ZBTB38, ZBTB48, ZBTB49, ZBTB5, ZC3H10, ZC3H12C, ZC3H4, ZC3H6, ZC3H8, ZC3HAV1, ZC3HC1, ZC4H2, ZCCHC2, ZCCHC24, ZCRB1, ZDHHC13, ZDHHC19, ZDHHC23, ZDHHC8, ZFAND2A, ZFP36L2, ZFP69B, ZFP92, ZFTRAF1, ZFY, ZKSCAN5, ZMYM2, ZMYM4, ZNF143, ZNF174, ZNF175, ZNF182, ZNF197, ZNF200, ZNF213, ZNF217, ZNF22, ZNF227, ZNF248, ZNF263, ZNF292, ZNF304, ZNF35, ZNF366, ZNF382, ZNF385A, ZNF394, ZNF395, ZNF397, ZNF438, ZNF473, ZNF484, ZNF511, ZNF514, ZNF518A, ZNF526, ZNF565, ZNF592, ZNF606, ZNF619, ZNF623, ZNF641, ZNF648, ZNF649, ZNF658, ZNF664, ZNF667, ZNF684, ZNF697, ZNF70, ZNF710, ZNF772, ZNF773, ZNF789, ZNF793, ZNFX1, ZNHIT3, ZNHIT6, ZSCAN12, ZSCAN2, ZSWIM3, ZZEF1

Column: 12864_2026_13146_MOESM3_ESM.xlsx-severe_vs_mild-Name
Genes (711): ABCA1, ABHD1, ABTB2, ADAM12, ADAMTS1, ADAMTS2, ADAMTSL4, ADAP2, AGPAT1, AGPAT4, AK4, AKAP5, AKR1B1, ALAS1, ALDH3B2, ALDH4A1, ALDOC, AMOT, ANKH, ANKRD22, ANKRD37, ANO9, ANPEP, AOC2, AP1G2, APBB2, AREG, ARHGAP18, ARHGAP29, ARHGAP31, ARID3A, ARID5B, ARRDC2, ARRDC3, ARX, ATG9B, AUTS2, B3GNT5, BAIAP2, BANK1, BCAR3, BCL11B, BCR, BDH1, BGN, BHLHE41, BLM, BLVRA, BMAL2, BNIP3, BRCC3, BRMS1L, BRPF3, BTG3, C1orf198, C3, C3orf18, C4BPA, C5orf34, CACNB2, CAMK1, CAMK2B, CAMKV, CASS4, CASTOR1, CATIP, CBLB, CBX2, CCDC112, CCDC138, CCDC40, CCDC87, CCDC88A, CCDC89, CCL2, CCL3L1, CCL5, CCNG2, CD109, CD14, CD244, CD247, CD5, CD69, CD80, CD8A, CD96, CD99L2, CDC25A, CDC42EP4, CDCA2, CDH24, CDK5R1, CELSR3, CEMIP, CEP43, CEP83, CES3, CES5A, CFAP119, CFAP45, CFAP74, CGAS, CHCHD6, CHPF, CHRM4, CHST4, CIITA, CIMIP4, CISH, CKB, CKM, CLCC1, CLCN2, CLDN23, CLNK, CLU, CMPK2, CMTM8, CNRIP1, CNTNAP1, COL4A2, COL5A3, COMMD1, COQ10A, CPEB3, CREB5, CRTAM, CRYAB, CSF1, CSF2, CSF3, CTCFL, CTNS, CTRC, CTTN, CUBN, CXCL10, CXCL2, CXCL9, CXCR4, CXCR6, CXXC5, CYB5D2, CYP11A1, CYP27B1, CYP39A1, CYTH4, CYTIP, DCUN1D3, DDB2, DDIT4, DDX60, DGKZ, DHRS13, DHX58, DIP2C, DLG5, DMC1, DMTF1, DNAI3, DNAJA4, DNAJB1, DNALI1, DNMT3B, DOP1B, DTX1, DUOXA1, DUSP14, DUSP16, DUSP2, DUSP4, DUSP8, DYRK3, EBI3, ECE1, EDNRB, EEPD1, EGFL8, EGLN3, EGR2, EHD1, ELAVL4, ENO2, EPHA10, EPHB3, EREG, ERO1A, ERRFI1, ETS1, ETS2, EVI2B, EXD2, EXTL2, EXTL3, F2RL2, F3, FABP3, FADS3, FAM114A1, FAM13A, FAM162A, FAM171B, FAM234B, FANCB, FASTKD3, FCAR, FCHSD2, FFAR2, FGD2, FICD, FLT3, FOXS1, FRMPD4, FSTL3, FZD5, G0S2, GAB3, GALC, GAPDH, GCA, GCNT1, GFPT2, GIN1, GIPC1, GK5, GLCCI1, GLUL, GNAI1, GOLPH3L, GP9, GPAT3, GPATCH4, GPR155, GPR174, GPR183, GPR35, GPR68, GPR75, GPR85, GRK6, GSN, GSTO1, H1-3, H1-4, H2BC11, H2BC7, H3C6, HARBI1, HAVCR2, HBB, HBEGF, HERC5, HERC6, HGF, HILPDA, HINT3, HIP1R, HIVEP1, HMOX2, HPSE, HSD17B6, HSPA6, HSPA8, HSPH1, ICOS, ID2, IFIT1, IFIT2, IFT22, IGSF3, IKZF3, IL13RA1, IL1RAP, IL23A, IL6, IL7, IL7R, ILDR1, ING2, INSIG2, INTU, IRAK2, ISLR2, ITGA1, ITIH5, ITPR3, ITPRIP, ITSN1, JAML, JDP2, KAT2A, KBTBD7, KBTBD8, KCNH4, KCNJ2, KCTD11, KCTD9, KDM4C, KDM5B, KDM5D, KIF20B, KIF21B, KLF10, KLHL29, KLRK1, KMO, LAMB1, LDHA, LDLR, LDLRAD3, LEF1, LGI3, LHX3, LIF, LMO2, LPAR2, LPAR5, LPIN1, LRATD2, LRGUK, LRRC31, LRRC32, LRRC8C, LTA, LTB4R, LYSMD3, LZTS2, LZTS3, MACC1, MAF, MALT1, MANF, MAP3K15, MAP4K5, MAPK13, MAPK14, MAPK8IP1, MARCKSL1, MAT1A, MCF2L, MCOLN3, MED12L, MEF2A, MET, MFSD2A, MGAM, MGAT3, MGLL, MIDEAS, MIER2, MIS12, MLLT11, MLYCD, MMP25, MOCS1, MON1A, MORC2, MRC2, MST1R, MT-ND6, MTCL1, MTCL2, MTHFD2L, MTMR7, MYBL2, MYC, MYCL, NAB2, NABP1, NAGS, NASP, NCEH1, NCF1, NCKAP1, NDUFAF2, NEIL3, NEO1, NETO2, NFKBIA, NFKBIE, NID1, NKIRAS1, NLRP12, NMNAT3, NMT2, NOB1, NR2E1, NR4A3, NRAP, NRIP1, NRIP3, NRP1, NRXN2, NT5DC2, NT5DC3, NUP54, NYAP2, OCSTAMP, ODAD4, OR51G2, OSBPL10, OSBPL3, OSBPL5, OSCAR, OSM, OSMR, OTUB2, OTUD1, OVOL1, P2RX1, P2RY10, P3H1, P4HA1, PACSIN3, PADI2, PAMR1, PAPLN, PAQR8, PARD6A, PARP11, PARP16, PBX4, PCDH7, PDIA5, PDK1, PDXP, PEG3, PELI1, PFKFB4, PGAM1, PGCKA1, PGM1, PHLDA2, PHLDB2, PIK3R6, PITPNM2, PIWIL4, PKDCC, PKIB, PKNOX1, PLA2G4E, PLD3, PLEKHA5, PLEKHF1, PLEKHH1, PLK2, PLPBP, PLXNA1, PLXNC1, PMAIP1, PMFBP1, PNCK, POFUT3, POLD2, POLH, POLR1H, PON3, POP1, PPFIBP2, PPM1G, PPM1K, PPP1R13L, PPP1R3B, PPP1R3C, PPP1R3E, PPP2R2C, PPP2R3A, PRMT2IP, PRMT9, PRP4K, PRR7, PTGDR2, PTGES3L, PTGS2, PTPRK, PXYLP1, PYCARD, RAB3D, RALA, RAMP2, RAP1GAP, RAPGEF2, RARG, RASGRF1, RASSF2, RASSF5, RBPMS, RDH10, RDH16, RELT, RGMB, RGS1, RGS10, RGS12, RGS8, RHEX, RHOF, RHPN2, RIGI, RILPL1, RIOX1, RND3, RNF122, RNF144B, RNF145, RNF157, RNF34, RNF44, RP2, RPUSD3, RUBCNL, RUNX1, RUSC2, RWDD3, S100A2, S100A6, S100A8, S1PR2, SAG, SAMD4A, SAMSN1, SANBR, SAP30, SCAMP4, SCD, SCRG1, SDC3, SEMA3F, SEMA6A, SERPINB2, SERPINB6, SERPINB7, SERPINB8, SERPINE1, SERPING1, SERTAD2, SESN3, SETD4, SFTPC, SGMS2, SH2B3, SH3PXD2A, SH3TC1, SINHCAF, SIPA1L2, SIT1, SKAP1, SKIL, SLAMF6, SLAMF8, SLC11A2, SLC16A14, SLC16A3, SLC20A1, SLC25A19, SLC25A28, SLC26A6, SLC27A4, SLC28A1, SLC2A8, SLC35A3, SLC35C1, SLC38A12, SLC38A8, SLC39A10, SLC39A12, SLC41A3, SLC45A2, SLC4A9, SLC5A6, SLC60A2, SLC6A6, SLC6A8, SMAD3, SMAD7, SMIM1, SMOX, SNAI1, SNAI3, SNX18, SNX4, SOCS3, SOCS5, SORBS1, SORD, SPAG1, SPATA6, SPR, SRPX, SS18L2, SSBP2, SYTL3, SYTL5, TAL1, TBL2, TBX21, TBX6, TCF7L2, TCN1, TCN2, TDG, TEF, TENT5C, TESPA1, TET3, TEX2, TFIP11, TFPI2, TGFA, TGM1, TGM2, THAP9, THBD, TICRR, TIMP1, TLCD2, TLL2, TLR1, TLR2, TLR6, TMC7, TMEM139, TMEM154, TMEM263, TMEM269, TMEM52, TMEM54, TMEM60, TMEM69, TMEM86A, TMEM95, TMPO, TMPPE, TMT1A, TNFAIP1, TNFAIP2, TNFAIP3, TNFRSF9, TNK2, TNRC6C, TNS1, TNS3, TOE1, TOPAZ1, TOX, TRAF5, TRAIP, TRANK1, TRAT1, TRIB3, TRIM47, TRIM72, TRPC1, TRPM2, TSC22D3, TSPAN4, TSSK4, TTC12, TULP3, TXNRD3, UBB, UBE2W, UBTD1, UGDH, UNC93A, USE1, USP43, USP53, UTP15, VDAC3, VDR, VIM, VOPP1, VSIR, WDR54, WFS1, WHRN, WIPI1, WSB1, WTIP, WWTR1, XRCC2, ZAP70, ZBED1, ZBED2, ZBTB1, ZBTB25, ZBTB38, ZBTB48, ZBTB5, ZC3HAV1, ZCCHC2, ZDHHC8, ZFAND2A, ZFY, ZHX1, ZNF174, ZNF366, ZNF382, ZNF511, ZNF648, ZNF667, ZNF683, ZNF697, ZNF789, ZNF792, ZNF831, ZSCAN12, ZSCAN2, ZZEF1
